Paper: PMC8479788 (part 1 of 4)
Gene lists read by software from the paper's tables and supplementary files (Rummagene). Names were converted to human gene symbols, whatever the organism studied; row order is not kept.

Column: mmc2.xlsx-Table_S1-purple
Caption: the above-mentioned regulators by using public databases (ChEA, ENCODE) and examining relevant experimental literature (**Table S1**)  Table S1. List of genes belonging to different modules identified using WGCNA, related to STAR Methods (Identification of gene modules for phenotypes)
Genes (495): A1BG, ABCE1, ACADVL, ACTL6A, AFG2B, AGO2, AKAP8, ALMS1, ALYREF, ANLN, ANP32B, APAF1, ARHGAP11A, ARL6IP1, ARL6IP6, ARMC6, ASF1B, ASPM, ASXL1, ATAD2, ATAD5, AUNIP, AURKA, AURKB, B3GALT6, B9D1, BAG1, BARD1, BCCIP, BCL2L12, BCLAF1, BORA, BRI3BP, BRICD5, BRIP1, BSDC1, BTN3A2, BUB1, BUB1B, BUB3, C18orf54, C1orf174, C4orf46, C9orf40, CASP8AP2, CCDC138, CCDC15, CCDC150, CCDC159, CCDC18, CCNA2, CCNB1, CCNB2, CCNE2, CCNF, CCP110, CDC20, CDC25B, CDC6, CDCA2, CDCA3, CDCA4, CDCA5, CDCA8, CDK1, CDK8, CDKN2C, CDKN3, CENPA, CENPE, CENPF, CENPI, CENPK, CENPL, CENPM, CENPN, CENPO, CENPQ, CENPU, CENPW, CEP128, CEP135, CEP152, CEP55, CEP78, CHAC2, CHAF1A, CHAF1B, CHEK1, CHERP, CHRNA5, CIP2A, CKAP2L, CKS1B, CKS2, CLSPN, CLTA, CNKSR2, COG5, CPAP, CPSF6, CRNKL1, CSTF2, CTBS, CTCF, CTDSPL2, CUL2, CWF19L1, DAZAP1, DBF4, DBF4B, DCAF12, DCK, DCLRE1C, DDX18, DDX21, DDX39A, DDX46, DDX49, DEK, DEPDC1, DEPDC1B, DHFR, DLGAP5, DLL1, DNAJB9, DNAJC17, DNAJC9, DNMT3B, DOHH, DONSON, DSCC1, DSN1, DTL, DTYMK, DUSP10, DUT, DYNC2I2, E2F1, E2F7, E2F8, EAF2, ECT2, EIF3J, ELAVL1, EPDR1, ERCC6L, ESCO2, EXO1, EXOSC3, EXOSC8, EXOSC9, EZH2, FAM111B, FANCB, FANCC, FANCD2, FANCE, FANCG, FANCI, FBXO43, FBXO45, FBXO5, FEN1, FIGNL1, FIRRM, FOXM1, FTSJ1, G2E3, GABARAPL1, GDE1, GEMIN2, GEN1, GINS1, GINS3, GINS4, GLRX5, GMEB1, GMNN, GMPS, GNPTG, GPATCH1, GPATCH11, GSTCD, GTSE1, H2AC16, H2AC6, H2AX, H2AZ1, H2AZ2, HASPIN, HAT1, HAUS2, HAUS6, HAUS8, HELLS, HJURP, HMGB1, HMGB2, HMGB3, HMGN2, HNRNPA3, HNRNPAB, HNRNPD, HNRNPDL, HNRNPH1, HNRNPH3, HNRNPM, HNRNPR, HNRNPU, HRAS, HSPA14, HYDIN, HYLS1, IFT25, ILF3, IMPA2, IQGAP3, KHDRBS1, KIF11, KIF14, KIF15, KIF18A, KIF18B, KIF20A, KIF20B, KIF23, KIF2C, KIF4A, KIFC1, KNL1, KNSTRN, KNTC1, LEO1, LHX2, LIN54, LIN9, LRR1, LRRC40, LRRCC1, LSM2, LSM4, MAD2L1, MAP3K4, MAPRE1, MASTL, MBD3, MCM10, MCM4, MCM8, MCMBP, MED26, MELK, MGA, MIS18BP1, MKI67, MMP20, MND1, MNS1, MSH2, MSH6, MTBP, MTHFD1, MXD3, MYBL2, MYO19, MZT1, NAA15, NAA35, NASP, NBEA, NCAPD2, NCAPD3, NCAPG, NCAPG2, NCAPH, NCBP1, NCOA5, NCSTN, NDC80, NDUFB6, NEK2, NEMP1, NOL10, NR2C2AP, NRF1, NRM, NSD2, NUBP1, NUDT5, NUF2, NUP35, NUP43, NUP54, NUP62, NUSAP1, OIP5, OSBPL11, PA2G4, PAFAH1B3, PAICS, PARP1, PARP2, PARPBP, PAXIP1, PBK, PCGF6, PCLAF, PCNA, PDS5A, PDSS1, PIMREG, PKMYT1, PLAGL2, PLK1, PLK4, PLPP7, PNP, POC1A, POLA1, POLE, POLE2, POLQ, POLR1E, POLR1G, POLR2D, PPP1R8, PPP2R5E, PPP3R1, PPP4R3A, PRC1, PRPF38A, PRPF4, PRPS2, PRR11, PSMC3IP, PTBP1, PTGES3, PTMA, PUM2, QSER1, RACGAP1, RAD18, RAD51, RAD51AP1, RAD54B, RAD54L, RBBP8, RBL1, RBM14, RBM17, RBM8A, RCC1, RECQL4, RFC3, RFC4, RFC5, RFWD3, RHBDD2, RMI1, RNF168, RNPS1, RPP30, RRM1, RRM2, RRM2B, SAC3D1, SACK1D, SAFB2, SAMD1, SAP30, SCARB2, SENP1, SEPHS1, SF3A3, SGO1, SGO2, SGTA, SHCBP1, SHLD2, SKA1, SKA2, SLBP, SLC25A28, SLC5A6, SLCO4A1, SMARCA4, SMC1A, SMC2, SMC3, SMC4, SMC5, SMC6, SNRNP25, SNRNP48, SNRNP70, SNRPA1, SNRPD1, SNRPG, SPAG5, SPC24, SPC25, SPDL1, SPIN4, SRRM1, SRRT, SRSF1, SRSF10, SRSF3, SRSF4, SRSF7, SSRP1, STAG1, STIL, STMN1, STOML2, SUMF1, SUPT16H, SUV39H2, SYNCRIP, TACC3, TAF1B, TAF5, TARDBP, TCF19, TCTN1, TEDC2, TEX10, TFAM, TFDP1, THOC6, TIMELESS, TIPIN, TMBIM4, TMEM219, TMPO, TOMM40, TONSL, TOP2A, TOPBP1, TPK1, TPRKB, TPX2, TRAIP, TRIM11, TRIR, TRMT5, TROAP, TTK, TTLL12, TUBA1B, TUBA1C, TYMS, U2AF1, UBAP2, UBE2C, UBE2K, UBE2T, UBR7, UHRF1, UHRF2, URB2, USP1, USP31, USP39, VCP, VDAC2, WASF1, WDHD1, WDR76, WEE1, WRAP53, XPO1, XRCC6, YWHAH, ZBTB2, ZFP36L2, ZMAT3, ZMYND19, ZNF101, ZNF124, ZNF143, ZNF180, ZNF326, ZNF367, ZNF443, ZNF511, ZNF530, ZNF551, ZNF566, ZNF670, ZNF782, ZWILCH, ZWINT, ZYG11A

Column: mmc2.xlsx-Table_S1-lightcyan
Genes (307): A2M, AASDHPPT, ABCD3, ABHD15, ACAT1, ADORA3, ADSS1, ALG14, ALKBH2, ANGPTL2, ANHX, ANKRD16, ANKRD36B, ANKRD39, ANKRD49, AP3B2, APLF, ARAP3, ARCN1, ARHGEF12, ARL6, ARMCX1, ARRB1, ASB8, ATF1, ATP5MG, BAG5, BCDIN3D, BCLAF3, BEND7, BLOC1S3, BLVRA, BOLA3, BTBD19, BTBD6, BTBD7, BTG3, C1orf50, C8orf58, CACHD1, CATSPERE, CBL, CCDC90B, CD83, CDC42BPB, CDC7, CDKL2, CEBPZ, CENATAC, CEP15, CFD, CHCHD5, CKB, CLIP4, CLP1, CMC4, COMMD1, CPLX1, CPNE8, CPT1C, CRIPT, CRMP1, CSRNP2, CTSZ, CUL5, CWC15, CWF19L2, DCUN1D5, DGUOK, DLAT, DNAAF4, DNAJC6, DNTTIP2, DOCK7, DPAGT1, DR1, DUSP11, DYDC2, DYNC2H1, DYNLT3, ECHDC3, EED, EFCAB11, EFCAB7, EI24, EIF1AD, ELOVL3, ELSPBP1, EMILIN2, ENTHD1, EPB41L1, EPOR, EVA1C, FAM163A, FAM184B, FAM217B, FAM50A, FDX1, FIG4, FNBP1L, FPGT, FRA10AC1, FUT4, FYRD1, GABRB3, GDAP2, GEMIN6, GFOD1, GLMN, GPC5, GPN2, GPRASP1, GRAMD1C, GRM1, GTPBP3, HBZ, HECTD3, HES2, HIKESHI, HINFP, HK2, HMBS, HMHB1, HOOK2, HPDL, HTRA2, IFI27L2, IFT43, IFT46, IMP4, IPO13, ISM1, KCTD13, KDSR, KLHL26, KLHL35, KMT2A, KRTAP19-1, KRTAP19-3, KYAT3, LCMT1, LIPA, LRRC42, MAGEB4, MANEAL, MAOA, MAP1S, MAP3K6, MARK3, MATN1, MATN3, MBL2, MC4R, METTL8, MGAM, MID1IP1, MIGA1, MIP, MORN2, MPC1, MPHOSPH10, MRPL19, MRPL39, MRPS9, MSANTD4, MTIF2, NAF1, NBDY, NCDN, NEURL2, NKAPD1, NLRP11, NOC3L, NPEPL1, OAZ1, ODAD3, ODF2L, PAFAH1B2, PAGR1, PANX1, PAQR7, PARP15, PCBP1, PCGF1, PCGF5, PCTP, PDE6D, PDHA2, PDZD11, PELI3, PEX5, PFKP, PGM2L1, PHACTR3, PHACTR4, PHF14, PINK1, PLAAT1, PLD5, PNKD, POLE4, POMZP3, PPCS, PPM1B, PRCP, PREB, PRKRA, PTS, PUS3, PXMP4, RAB30, RAB32, RABGEF1, RADX, RASD1, RAVER2, RBFA, RBM11, RBM28, RBM45, REX1BD, RFX6, RHNO1, RHOQ, RIMS3, RMI2, RNF214, RPAP1, RPAP2, RPF1, RPS25, RPUSD4, RTCA, RUNX3, RWDD3, SDHD, SEMA4C, SETD3, SIK1, SIRAL1, SIRT4, SLAMF9, SLC25A14, SLC25A22, SLC2A13, SLC30A4, SLC61A1, SLC66A3, SLX4, SMCO4, SPRR3, SRSF11, SRSF8, STAC, STK17B, SYCE2, TBCEL, TEAD4, TIMM10, TIMM8B, TM2D1, TMEM126A, TMEM126B, TMEM135, TMEM138, TMEM185B, TMEM218, TMEM225B, TP53INP2, TPPP, TRMT13, TRNAU1AP, TSLIG1, TSR3, UBE4A, USE1, USP25, USP5, VRK2, WASHC3, WDSUB1, YIPF1, YJU2B, ZBTB44, ZC3H14, ZC3HAV1, ZNF121, ZNF14, ZNF202, ZNF213, ZNF296, ZNF441, ZNF555, ZNF557, ZNF564, ZNF593, ZNF644, ZNF689, ZNF691, ZNF700, ZNF709, ZNF746, ZNF764, ZNF823, ZNHIT6, ZPR1, ZSCAN2

Column: mmc2.xlsx-Table_S1-grey60
Genes (351): ABCA2, ABCA6, ABCA8, ABHD2, ACKR4, ACP3, ACSS2, ACTN2, ADAMTS9, ADRA2A, AFTPH, AKAP6, AMD1, AMFR, ANKH, ANKRD2, ANKRD34A, ANKRD45, APLP2, APP, AQP1, AQP3, ARHGAP20, ARHGAP32, ATP1B1, ATP2B1, ATP9A, BAALC, BBS12, BBS2, BCAM, BEAN1, BFSP1, BIN1, BLVRB, BMP6, BOC, BRINP3, C3orf70, C5, C5orf15, CAMK2B, CAMK2D, CAPS, CBLN4, CBX7, CCDC186, CCPG1, CD200, CD320, CD55, CDC42EP3, CDC42EP5, CDH19, CDIPT, CDK19, CDNF, CFAP20DC, CHADL, CHN1, CHPF, CHRDL1, CHST11, CIRSR, CITED4, CLIP3, CNKSR3, COL16A1, COL22A1, COL27A1, COL8A2, COPG2, CPXM2, CRELD1, CSGALNACT1, CSPG5, CSRNP3, CST1, CST2, CST3, CST4, CTHRC1, CTXND1, CYBRD1, DAB2IP, DAGLA, DEPTOR, DIXDC1, DLX1, DNAH9, DNAJC24, DOCK10, DOCK4, DOK6, DPP6, DPY19L3, DTX1, DUSP28, DUSP5, DUSP6, EDN3, EFHC2, ELK3, EMC10, EMILIN1, ENTREP2, ERCC1, ERLEC1, ESYT2, EYA4, F5, FAM20A, FAM228B, FAM3A, FAM3C, FAXDC2, FCGR2A, FGFBP2, FGFRL1, FIP1L1, FKBP14, FREM2, FRMD8, FST, FTL, FZD1, FZD6, FZD7, GAL3ST4, GALNT13, GANAB, GAP43, GAS7, GDI1, GIT2, GLB1L2, GNG2, GOLGA2, GOLM1, GOLM2, GPR155, GPRASP3, GRIA2, GRIK3, GRK5, GULP1, GXYLT2, H2BC21, HDLBP, HIVEP3, HOXA3, HOXA4, HOXB8, HS3ST1, HSPA6, HTRA1, HYAL2, ICA1L, ICAM1, ICAM5, IFFO1, ITGB3, ITM2C, ITPRID2, JAM3, KAZALD1, KBTBD3, KCNMB4, KCTD18, KDM7A, KIAA0513, KIF16B, KIF5C, KIFAP3, KIZ, KMT2C, LAMA2, LAMA4, LANCL1, LANCL3, LCTL, LDOC1, LHFPL3, LMF1, LOXL4, LPL, LRRIQ3, LTBP4, LY6E, MAEL, MAGEA10, MAGI2, MAN1C1, MAP1B, MAP9, MAPK3, MAPRE2, MAPRE3, MBD5, MDK, METTL5, MFF, MLLT11, MMP16, MORC4, MRC2, MTAP, MTUS1, MTX3, MUC5B, NAGPA, NDRG1, NFATC2, NID1, NIPAL3, NIPSNAP3B, NLGN4X, NOL4L, NR2F2, NRP2, NUCB1, NUDT12, NUDT16, OAF, OLFML3, OOEP, OTOR, P3H3, P4HB, PCOLCE2, PDE1C, PDLIM4, PEX5L, PGAP1, PHLDA3, PIERCE2, PITPNC1, PLA2R1, PLD3, PLEC, PLEKHM3, PLN, PLPPR5, POLR2I, PON2, PPM1J, PPP1R9A, PRKAR1B, PRRG4, PRRT2, PRRX1, PRSS21, PTPRZ1, RANGAP1, RAPGEF5, RASAL1, RASL12, RBM43, RCAN3, RCN3, RETREG1, RFTN2, RGS11, RHOBTB2, RNF128, S1PR5, SASH1, SATB1, SCARA5, SCRG1, SDC2, SDF4, SEC14L2, SEC14L5, SELENOM, SELENON, SEZ6L2, SFRP1, SGCE, SH3D19, SHC2, SLC12A2, SLC25A30, SLC30A8, SLC35F1, SLC38A9, SLC4A7, SLC7A2, SMIM20, SMIM3, SNTB2, SNX22, SORCS1, SOWAHA, SOX5, SPACA9, SPESP1, SPOCK3, SPRY4, SRPX, SSR4, ST8SIA5, STX17, SULF1, SYT1, SYT6, THRB, TIPARP, TKFC, TLX1, TMED4, TMEM106B, TMEM150C, TMEM182, TMEM185A, TMEM187, TMTC2, TNFRSF19, TNFSF13B, TNKS, TPPP3, TRIL, TRPM3, TSG101, TSPAN11, TSPAN13, TTBK2, TTC39C, UBFD1, UBN1, UNC80, VAMP5, VIT, VSIG10L, WDR5B, WWTR1, XIAP, XKR4, YIPF6, YPEL3, ZBTB20, ZC3H6, ZCCHC24, ZCWPW2, ZDBF2, ZFHX4, ZFP57, ZNF189, ZNF516, ZNF521, ZNF597

Column: mmc2.xlsx-Table_S1-green
Genes (829): AACS, AADAC, ABAT, ABCC10, ABHD4, ACKR3, ACOT4, ACP2, ACSL4, ACTA2, ACTC1, ACTRT3, ACVR1B, ADAM21, ADAMTS15, ADAMTS2, ADAMTS3, ADCYAP1, ADGRD1, ADGRF4, ADGRF5, ADH5, AFAP1, AFF1, AFP, AK3, AKR1B1, ALDH1A2, ALDH1A3, ALDH1B1, ALDH3B1, ALDH8A1, ALG9, ALKAL2, ALPK2, ANGPTL1, ANKRD13A, ANKRD13C, ANKRD35, ANKRD37, ANOS1, ANTXR1, ANXA11, ANXA3, AOPEP, AOX1, AP1M2, AP1S3, APLP1, APOA1, ARFGEF3, ARHGAP17, ARHGDIG, ARHGEF26, ARHGEF3, ARID5B, ARL14EP, ARL4D, ARMC8, ARSI, ASCC3, ASS1, ASTN1, ATG2A, ATOSB, ATP10D, ATP13A3, ATP2B4, ATP2C1, ATP7B, ATXN7L1, AVEN, B3GNT2, B4GALT1, B4GALT4, BARX1, BCAT1, BDH2, BDKRB1, BEGAIN, BICC1, BICDL1, BLTP3B, BMP2K, BMP4, BNC1, BOK, BORCS7, BRINP1, BRINP2, BST1, BTRC, BZW2, C10orf67, C19orf33, C1S, C1orf198, C3, C3orf52, C4BPA, C4orf36, CA12, CAAP1, CACNA2D1, CACUL1, CALB2, CALD1, CAP2, CARD11, CARNS1, CAST, CAVIN2, CBR3, CCDC24, CCDC6, CCDC68, CCDC69, CCDC80, CCDC81, CCDC85C, CCDC93, CCHCR1, CCL17, CCND2, CCNYL1, CD46, CDC37L1, CDCP1, CDH11, CDH2, CDH4, CDH8, CDON, CDV3, CEMIP, CEP97, CFAP184, CFAP251, CFAP299, CFAP58, CFB, CGN, CHD5, CHI3L2, CHMP4B, CHMP4C, CHRNB4, CHST15, CIMAP3, CLDN1, CLDN15, CLIC3, CLIC4, CLIC5, CMKLR2, CNN1, CNOT12, CNTN5, COBLL1, COL3A1, COL4A1, COL4A5, COL4A6, COMMD8, CORO1C, CPA4, CPE, CPEB4, CRYGB, CSDC2, CSN1S1, CST6, CTIF, CTNNAL1, CUX1, CXADR, CXCL14, CXCL16, CXCL6, CYP17A1, CYP1B1, CYP24A1, CYP2E1, DAB1, DAB2, DAGLB, DAW1, DCUN1D4, DDAH1, DDX56, DES, DHRS1, DIAPH3, DIPK1A, DIPK2A, DIRAS3, DMKN, DOK4, DOP1A, DPP4, DRAM1, DRC11, DRC9, DRG1, DSC2, DSC3, DSG2, DSG3, DSP, DUSP1, ECHDC2, EDA2R, EFNA5, EGFL6, EGLN3, EIF5A2, ELF4, ELMOD2, ELOVL5, EME2, ENAH, ENC1, ENPP5, ENTPD7, EPHB2, EPPK1, EPS8L2, ERBB2, ERC2, ERCC3, ERCC5, ERGIC1, ERICH5, ERLN, ESYT3, ETS2, EZR, F11R, F3, FAM110B, FAM110C, FANK1, FBLIM1, FBLN2, FBXL2, FBXO2, FBXO21, FBXO3, FERMT2, FGD6, FGF1, FGF18, FGF2, FGF7, FGF9, FGFR2, FILIP1, FILIP1L, FLNC, FOSL2, FOXO3, FRAS1, FRRS1L, FRY, FSCN2, FSTL3, GAL3ST1, GALNT1, GALNT15, GALNT6, GAS1, GATA5, GATA6, GBP1, GCA, GCH1, GINM1, GJA1, GJB2, GJC1, GKN1, GLIPR2, GLS, GLTP, GNRH1, GOLPH3L, GPLD1, GPR34, GRAMD1A, GRAMD2B, GRB7, GSDME, HACD1, HAND1, HAS1, HCFC1R1, HCN4, HEG1, HEPH, HHIP, HIVEP2, HMGXB4, HNRNPA2B1, HPD, HS2ST1, HSD17B6, HSD3B1, HSPB7, HSPB8, HSPG2, HTR2A, ID2, ID4, IFNGR1, IFT74, IGFBP4, IGFL2, IGSF9, IL17RA, IL18, IL1R1, IQCK, IQUB, IRAG1, ISCA1, ISM2, ITGB4, ITLN1, ITSN1, IVL, JAK1, JAKMIP3, JCHAIN, JUP, KCNB1, KCNC4, KCND3, KCNH2, KCNK1, KCNK6, KCNT2, KCTD10, KCTD16, KDM5D, KDM6A, KDR, KIF1B, KIF1C, KIF26B, KIRREL3, KLF3, KLHL5, KLK10, KLK11, KLK5, KLK7, KRT18, KRT19, KRT33B, KRT7, KRT8, KRT84, LACC1, LACTB, LAMA3, LATS2, LDB2, LEPROTL1, LIMA1, LMBR1L, LMCD1, LMO4, LMOD1, LPAR5, LRATD2, LRP2, LRRC1, LRRFIP1, LRRN1, LRRN4, LSM5, LSM8, LSS, LY86, LZTS3, MACF1, MAF, MAGI1, MAL2, MALT1, MAN2A1, MAOB, MAP3K7, MAP3K8, MAP7D3, MARVELD2, MAST4, MED23, MEDAG, MEGF6, MEIS1, MFAP2, MFAP5, MFSD1, MFSD2A, MGARP, MGAT2, MGAT4C, MIA2, MICAL2, MIEF2, MMEL1, MMP19, MMP24, MN1, MPP7, MPZL1, MPZL3, MRGPRF, MROH2A, MSLN, MSMO1, MST1R, MT1M, MUC16, MXRA5, MXRA8, MYH7, MYL12A, MYL12B, MYL7, MYL9, MYLK, MYO5B, MYO5C, MYO6, MYOZ2, MYRF, MZF1, NAALADL1, NABP1, NACC2, NALF1, NANOS2, NAT1, NAV1, NCKAP5, NCOA4, NDE1, NDRG2, NDRG4, NEBL, NECTIN2, NEK5, NEO1, NFASC, NFIL3, NFYB, NHSL3, NIF3L1, NIPAL2, NIPSNAP3A, NLRP2, NME7, NOG, NOP58, NOTCH2, NOVA1, NOX1, NPPB, NPY, NRK, NUDT1, NUDT16L1, NUP50, NXN, NXPE4, NYNRIN, ODAPH, OGFRL1, OLFML1, OLR1, OPLAH, OPN5, OPTN, OR12D2, ORMDL3, OSCP1, OSGIN2, OSR1, PALM, PALMD, PANX3, PAPSS2, PAQR9, PARD6A, PARD6B, PARN, PATJ, PAWR, PBLD, PCDHAC2, PCYOX1, PDE10A, PDE4DIP, PDGFD, PDLIM1, PDLIM3, PDLIM5, PDPN, PDZK1IP1, PEAR1, PELI1, PGM2, PHACTR2, PHYHD1, PI3, PIEZO1, PIK3IP1, PKDCC, PKHD1L1, PKP2, PLA2G15, PLA2G4C, PLAA, PLAGL1, PLEKHH2, PLIN2, PLLP, PLOD2, PLPP6, PLS3, PLXDC2, PLXNB1, PNMA2, POLH, POP7, PPP1R13L, PPP2R1B, PPP4R4, PRAG1, PRDM4, PRG4, PRICKLE2, PRKAA2, PRKAG2, PRKCI, PRKG1, PROCR, PRR15, PRR9, PRSS16, PSEN1, PSORS1C1, PSTPIP2, PTGES, PTGIS, PTPN21, PTPRF, PUM1, RAB11A, RAB11FIP1, RAB11FIP5, RAB3GAP1, RAB7B, RAB8B, RAD51C, RAET1E, RAI2, RANBP6, RAPH1, RARRES1, RARRES2, RASGEF1C, RASSF6, RASSF7, RBFOX1, RBM47, RBP4, RC3H1, RCAN1, RDH10, RDH13, REC8, RECK, REL, RFX2, RGS5, RGS7BP, RHBDL2, RHOB, RHOD, RHOU, RIMKLB, RIMS1, RIPOR1, RNF10, RNF103, RNF149, RNF180, RNH1, ROR1, ROR2, RP9, RPA3, RPS4Y1, RRAS2, RSPH3, RSPRY1, RTN3, RUFY2, RUSC2, SALL2, SAMD12, SAMD8, SARAF, SARM1, SBSPON, SCAND3, SCD5, SCN1B, SCN5A, SCP2, SDR42E1, SEC23IP, SEL1L, SEL1L2, SEL1L3, SELENOP, SERAC1, SERPINB2, SERPINB9, SERPINE1, SERPING1, SERTM1, SFRP4, SFTPD, SGMS1, SGMS2, SGPL1, SGPP2, SH2D4A, SH2D5, SH3BP5L, SH3GL3, SH3GLB1, SH3RF1, SH3RF2, SHB, SHROOM3, SIK2, SIK3, SIX2, SLC12A8, SLC16A1, SLC16A4, SLC1A1, SLC20A2, SLC22A23, SLC22A3, SLC22A5, SLC2A2, SLC2A6, SLC30A1, SLC30A2, SLC31A2, SLC34A2, SLC39A8, SLC40A1, SLC41A2, SLC44A2, SLC4A4, SLC5A12, SLC7A7, SLCO3A1, SLIT3, SLITRK2, SLITRK4, SLK, SLMAP, SLPI, SMG7, SMOC2, SMPD3, SMTNL2, SNX25, SOD2, SPATA45, SPINK6, SPNS2, SPSB2, SPTAN1, SPTLC3, SRM, SSH3, SSX2IP, ST3GAL1, ST6GALNAC5, STAP2, STATH, STAU2, STEAP4, STK26, STK33, STK38, STON2, STOX2, STX12, SULT1A1, SULT1A2, SULT1E1, SUSD1, SVEP1, SYNC, SYNPO2, SYNPO2L, TAB2, TAGLN, TBC1D1, TBC1D2, TBC1D2B, TBC1D9, TBCE, TCEAL2, TCF7L2, TENM2, TENM3, TGFBR1, TGM1, THAP11, THY1, TINAGL1, TJP1, TLCD5, TLN2, TLR1, TLR2, TM2D3, TM4SF1, TM4SF20, TMED5, TMEM132A, TMEM151A, TMEM165, TMEM178B, TMEM200A, TMEM217, TMEM254, TMEM37, TMEM47, TMEM50A, TMEM98, TMPRSS3, TMSB4X, TNFAIP1, TNFAIP3, TNFRSF10D, TNFRSF9, TP53I3, TPM2, TRAFD1, TRANK1, TRNP1, TSPAN8, TSPYL1, TTC12, TTC17, TTC28, TTL, TUFT1, TUT7, TVP23A, UBE2E2, UBE2H, UBTD1, UGP2, ULBP3, UNC5B, UNC93B1, UPK1B, UPK3B, USP2, USP26, USP40, USP53, USP54, USP9Y, VAMP1, VCAM1, VEZT, VGLL3, VIPAS39, VNN1, VPS26B, VPS35L, VSIR, WBP1L, WDR44, WNT2B, WNT4, WRAP73, WSB1, WT1, ZBED2, ZDHHC15, ZFC3H1, ZFP3, ZFPM2, ZFY, ZKSCAN7, ZNF117, ZNF185, ZNF19, ZNF208, ZNF229, ZNF331, ZNF395, ZNF468, ZNF503, ZNF528, ZNF585B, ZNF626, ZNF682, ZNF835, ZNF844, ZNF850, ZNF91, ZSCAN18, ZSCAN31

Column: mmc2.xlsx-Table_S1-white
Genes (101): ABCB5, ADCK5, AFF3, AGT, ALG12, ANKRD17, ARHGEF5, ARMH4, ART4, ASB11, ASTE1, BBS5, BTK, C1QTNF6, C1orf116, CCDC13, CCDC146, CCDC160, CCDC167, CLIC2, CMC2, COX4I1, COXFA4, CPM, CRACDL, CRB1, CT55, CUBN, CYP19A1, DNAJC4, ERP27, ERVFRD-1, FAM174B, FCGR2C, FGL2, FKBP2, FOXRED2, GAS2, GPCPD1, GPR19, GSTA1, GSTA3, GYPE, HTR2B, IL1RAP, IP6K3, KCNJ13, KIF17, KRABD2, LPAR6, LRRC39, LRRTM4, MAGT1, MLEC, MPZL2, MYO10, NEFH, NEU1, NINL, NPL, NR5A2, NRG2, OR11A1, OR2A4, PAK3, PCDHB15, PI15, PIGM, PITX2, PLBD1, PLEKHF2, PPARGC1B, PRL, RAPGEF4, RNASE1, SC5D, SGSM3, SLAMF1, SLC33A2, SLC35F6, SLC38A10, SLC5A9, SMIM30, SMIM31, SQLE, STAG3, SUCLG1, SULT1C2, TAF7L, TDRD9, TEX14, TIE1, TM4SF18, TMEM207, TUG1, USP51, ZNF257, ZNF280A, ZNF736, ZNF92, ZNRF3

Column: mmc2.xlsx-Table_S1-midnightblue
Genes (320): ABL1, ABLIM3, ACKR1, ADAM17, ADAMTSL1, ADCY7, ADGRE1, ADGRE2, ADTRP, AHNAK, AJAP1, AKR1B10, AKR1C1, ALKBH6, ANG, ANKRA2, ANXA10, APCDD1L, AREG, ARHGAP24, ARLN, ARRDC3, ARSJ, ASMTL, ASPH, ATAD1, ATXN1, B4GALT7, BCO2, BDKRB2, BET1, BET1L, BGN, BNIP3L, BTN2A1, C1QTNF1, C1RL, C1orf54, C3AR1, CA9, CACNA1C, CADM3, CALHM2, CALR, CASTOR1, CAV2, CCDC102B, CCDC107, CCDC190, CCL2, CCL20, CCL26, CCL8, CCR10, CD163L1, CD1D, CDKN1A, CEBPD, CERCAM, CETN2, CFAP36, CFAP96, CFHR2, CHI3L1, CHPF2, CHST1, CHST12, CHST7, CLCA2, CLCF1, CLDND1, CLDND2, CLEC1A, CLK4, CLMP, CMKLR1, COL13A1, COL15A1, COL18A1, COL5A3, CSF1, CUL7, CXCL8, CYP3A5, CYP4X1, DCN, DCP1B, DCSTAMP, DDX10, DEPP1, DESI1, DGKD, DNASE1L1, DNER, DPT, ECE1, ECSCR, EGFLAM, ERAP2, ERO1A, ERRFI1, FADS2, FAM114A1, FAM20C, FHL1, FKRP, FMO1, FMO3, FPR1, GGT5, GLRX, GLT8D1, GLT8D2, GPC1, GYS1, HAS2, HDX, HFE, HILPDA, HS3ST6, IER3, IER5L, IFT20, IFT22, IFT57, IGFBP6, IGFBP7, IGSF1, IKBIP, IL15, IL20RB, IL31RA, INHBB, INSIG2, IRAK2, IRGM, ITGA1, ITGA11, JAG1, KCNU1, KDELR1, KLHDC1, KLRC3, KYNU, LAMA5, LAMB1, LAMB3, LETM2, LIF, LPCAT4, LRRIQ1, LTBP1, MAFK, MAGEC2, MANF, MAP1A, MAPK7, MCEE, MILR1, MLF2, MPRIP, MTHFD2L, MTMR11, NAV3, NDP, NFATC4, NFE2L1, NFE2L3, NLGN4Y, NOTCH3, NPTX2, NR2F1, NR3C1, NTN1, NTN4, NXF3, OSMR, OST4, PCDHB6, PCDHB8, PCDHGA9, PDGFA, PDGFRA, PDGFRB, PDLIM2, PEG3, PEX13, PGLS, PHEX, PHF1, PID1, PIGF, PLA2G5, PLAUR, PLOD1, PLPPR2, PLXNA3, PODNL1, POGLUT3, POLD4, PPFIA4, PPM1M, PPP1R18, PPP2R5B, PRAF2, PRRX2, PTGR1, PTGS2, PTHLH, PTPRD, PTPRN2, PTPRU, PVR, PXDN, PXDNL, QTGAL, RAD21L1, RASSF9, RBMS1, RGS7, RIPK2, RNASE4, RPS11, RRAS, SCN4B, SEMA4B, SERPINB6, SERPIND1, SIDT2, SIRPB1, SIRPG, SKAP2, SLC44A5, SLC4A3, SMAGP, SMOX, SNAI1, SNRNP27, SOD3, SPACA6, SPAG4, SQOR, SSUH2, ST18, ST6GALNAC6, STARD3NL, STAT4, STEAP1B, STEAP2, STK17A, STK40, STN1, STRA6, STX1A, SULF2, SUSD2, SUSD6, SWI5, SYNPO, SYT17, TAPBPL, TDO2, TFE3, TFPI, TGM2, THAP2, THBS3, THSD7A, TMEM205, TMEM214, TMEM216, TMEM45A, TMTC3, TNFRSF1A, TNFSF4, TNNT1, TP53I11, TRADD, TREM1, TRIM56, TRIP10, TRPC1, TRPT1, TSLIG3C, TSPAN9, TUBG2, TUSC3, TWIST1, TXNDC15, U2AF1L4, VCAN, VEGFA, VEGFC, VMP1, VWDE, WDR72, WHR1, YIF1A, ZFAND2A, ZFP36, ZNF17, ZNF175, ZNF222, ZNF226, ZNF264, ZNF329, ZNF404, ZNF502, ZNF550, ZNF578, ZNF585A, ZNF599, ZNF610, ZNF630, ZNF677, ZNF805, ZNF836, ZNF880, ZP1, ZYX

Column: mmc2.xlsx-Table_S1-tan
Genes (437): AAK1, ABCA3, ABHD13, ABHD17A, ACTG2, ACTN4, ADAMTS6, ADK, ADRA1D, ADRB2, AHDC1, AK5, AKAP11, AKNAD1, AKT1S1, ALG5, ANKRD10, ANKRD11, AP1M1, ARHGAP12, ARHGAP18, ARHGAP22, ARHGEF18, ARHGEF7, ASB1, ATP6V1G2, AXL, BABAM1, BAG3, BCAR3, BCL10, BIVM, BMAL1, BMAL2, BRCA2, BRMS1, C11orf68, C12orf75, C19orf25, C5orf46, C6orf58, C8orf88, C9orf72, CACTIN, CAMK2G, CAPN1, CARD10, CARM1, CASP3, CASP6, CASP7, CC2D1A, CCAR1, CCDC102A, CCDC9B, CCN2, CCNJ, CCNY, CD24, CDC34, CDC42, CDKN2AIP, CDR2L, CDYL2, CEP43, CEP57L1, CEP89, CEP95, CFL1, CHIC2, CHMP7, CKAP2, CLGN, CMTM3, COG3, COL6A3, COLGALT1, COXFA4L3, CPNE2, CSGALNACT2, CSNK1G2, CTDSP1, CTXN1, CUL4A, CXCL5, CYP27B1, CYP27C1, DCHS1, DCUN1D2, DDX50, DENND2A, DIS3, DLG5, DLX2, DMAC2, DMWD, DNM2, DNMBP, DNTTIP1, DOCK5, DPF3, DRC10, DZIP1, EDNRA, EEF1AKMT1, EEF2, EFNB2, EHBP1L1, EHMT1, EID2, ELP4, EML1, EPB41L2, EPHX4, ERCC6, ESD, ESM1, FAH, FAM204A, FAM32A, FAM89B, FBXL3, FDX2, FKBP8, FMNL3, FOSL1, FOXC1, FOXC2, FOXD1, FOXL1, FSD1, FZD2, FZR1, GADD45GIP1, GCLM, GNB5, GPALPP1, GPR176, GRIN2D, GTF2F2, HDGFL2, HHEX, HMGA1, HMX2, HOXB2, HOXC13, HPSE, HRCT1, HS3ST3B1, HUWE1, HYI, IER2, IFT88, IL1B, IL20, IL4R, INA, ING1, ING2, INTS6, IPO5, IRAK3, IRF2BP2, IRF3, IRGQ, ITGA8, ITPKA, JMJD1C, JPT1, JUN, KATNAL1, KBTBD6, KCNMA1, KCNN3, KCNS3, KCTD1, KIAA0319L, KIAA1755, KIF5B, KLF12, KLF2, KLHL23, KPNA3, KRT80, KRT81, KRTAP4-7, KRTAP4-9, LGR4, LHFPL6, LHX4, LIG4, LIN37, LMO7, LRCH1, LRRC49, LSM14A, LY6G5C, LYPD1, MAP2K2, MAP4K4, MAP7D1, MAPK8, MAPKAPK2, MARCKS, MAVS, MCUB, MED16, MED4, MEX3D, MGRN1, MICU2, MISFA, MLH3, MLLT1, MNX1, MPHOSPH8, MPP4, MRI1, MSANTD2, MSANTD3, MSX1, MTIF3, MTMR6, MTRF1, MYL6B, MYPN, N4BP2L2, NAA16, NAXD, NDUFA11, NDUFA13, NET1, NETO1, NF2, NFIB, NFIX, NKX3-1, NOSIP, NR2F6, NRGN, NRIP3, NSFL1C, NT5C2, NTSR1, NUDT15, NUFIP1, NUP58, OBI1, OCLN, OLA1, OPA3, ORC2, OSR2, PABPC4L, PAF1, PAK6, PALM2AKAP2, PAN3, PBX3, PCDH17, PCDH9, PCNX3, PDCD5, PDCL, PDS5B, PET100, PFKFB3, PGM3, PGPEP1, PHYHIPL, PIBF1, PIH1D1, PIN1, PKIA, PLCB1, PLCD1, PLCXD2, PLEK2, PNPLA6, POGLUT2, POLR3A, POMP, PPIL3, PPP1R14B, PPP1R9B, PPP3CB, PRDX2, PRKACA, PRKD2, PRSS12, PRSS2, PRSS3, PSENEN, PSMD14, PSPC1, PTMS, R3HDM4, RAB8A, RAP1GDS1, RASA3, RASSF1, RB1, RBM26, RBPJ, RC3H2, RELA, RELB, RHOJ, RIPOR3, RNF26, RNF6, ROBO4, RTKN2, S100A2, S1PR1, SACS, SANBR, SAP18, SARNP, SBK1, SBNO2, SCAMP4, SCARA3, SERPINB8, SETD7, SFR1, SGK1, SIM2, SIRT1, SIX1, SIX4, SIX5, SKA3, SLC25A37, SLC2A4RG, SLC35E1, SLC8A1, SLITRK5, SLITRK6, SMAD7, SMIM7, SMNDC1, SNX15, SNX16, SOCS5, SOX11, SOX2, SOX9, SP3, SPATA33, SPHK1, SPIN1, SPOPL, SPRYD7, ST6GAL2, STAMBPL1, STK11, STK24, STX5, SUCLA2, SUGT1, SUPT20H, SUPT5H, SYDE1, SYNDIG1, SYNJ2, SYT14, TACC2, TBC1D10B, TBC1D8, TBX3, TET2, TGFB1, THAP10, THBS1, TICAM1, TIPE1, TJP2, TLE5, TM9SF2, TMEFF2, TMEM171, TMEM200B, TMEM255B, TMEM40, TMEM71, TNFRSF12A, TNFRSF25, TNFSF15, TNPO2, TOPORS, TRA2A, TRAM2, TRIM58, TSEN34, TTLL7, TUBB4B, TUBGCP3, TXN, TXNDC9, UBASH3B, UBL5, UNC5C, UPF3A, USB1, USP12, USPL1, VPS26A, VPS37B, WAPL, WASF2, WBP4, WDFY2, WDR82, WIZ, WNT5B, XDH, XRCC1, YWHAQ, ZBTB7A, ZDHHC20, ZDHHC6, ZIC1, ZMYM2, ZMYM5, ZNF22, ZNF426, ZNF500, ZNF526, ZNF558, ZNF627, ZNF678, ZNF792, ZNF813, ZP4, ZSCAN16, ZW10

Column: mmc2.xlsx-Table_S1-orange
Genes (123): AAMDC, ABCA13, ABCD1, ACSM5, AHCYL2, AIFM3, ALDH3B2, ALLC, APOBEC3B, APOD, AQP11, ARG2, ARL11, ARPP21, BCR, BFSP2, BHMT2, C22orf23, C22orf39, CCDC148, CCDC157, CCNO, CCR1, CD40, CD5L, CDC45, CEP72, CLCN4, CLDN14, CNDP1, COL2A1, CRYM, DEFB126, DMGDH, DMTN, DNAJA4, DOCK9, DPEP3, DROSHA, EPHB1, FAHD2A, FAM120C, FCGR2B, FGGY, FLVCR2, GABRP, GCNA, GDF11, GK, GK3, GOLPH3, GRB14, GSTT1, HR, IFT27, IL17B, INTS4, KCNK9, KCNN2, KCTD21, KDELR3, KMO, KRT12, KRT23, L3MBTL2, LMBRD2, LYNX1, MACROD2, MBTPS2, MCM5, MED10, MRPL40, MTMR12, MUC4, MYOT, NACAD, NGFR, NKAPL, NOL12, NOS3, OARD1, ONECUT1, OR7A5, PAK1, PARP8, PCYT1B, PHF5A, PMM1, PMP2, POLR3H, PPL, RAB36, RBBP7, RBX1, RICTOR, ROPN1, ROPN1B, RPGR, RSF1, SELENBP1, SERPINA1, SF3A1, SHC4, SLC25A17, SLC39A12, SLC6A12, SLC7A4, ST13, ST6GALNAC1, TBC1D10A, TFF3, TGM5, TLR4, TMEM107, TMEM184B, TMEM273, TOB2, TST, UBE2QL1, UFD1, ULK4, USP27X, XPNPEP3
